Gene lists read by software from the paper's tables and supplementary files (Rummagene). Names were converted to human gene symbols, whatever the organism studied; row order is not kept.

Genes (11): CAVIN2, ANLN, LEP, NTRK2, ADIPOQ, RBP4, PLIN1, LPL, ADH1B, ABCA8, ECRG4
Column: cancers-15-03237.pdf-3-Unnamed_0

Genes (27): CCNE2, TPX2, ZBTB16, COMP, EDNRB, GPC3, COL11A1, CCN4, LRRC15, CKS2, TF, LYVE1, SCN4B, MME, S100P, FABP4, NUSAP1, SPRY2, MATN2, INHBA, COL10A1, GJB2, CAVIN2, CXCL10, ITM2A, LIFR, ADAMTS5
Column: cancers-15-03237.pdf-8-Unnamed_0; cancers-15-03237.pdf-9-Unnamed_0

Genes (13): INHBA, FABP4, COL11A1, SPRY2, LRRC15, TF, GJB2, LYVE1, GPC3, MATN2, EDNRB, SCN4B, MME
Column: cancers-15-03237.pdf-10-CXCL10

Genes (15): COL11A1, LYVE1, CCNE2, NUSAP1, CCN4, ZBTB16, TPX2, ADAMTS5, COMP, ITM2A, INHBA, LIFR, COL10A1, S100P, CXCL10
Column: cancers-15-03237.pdf-16-Unnamed_0

Paper: PMC10296674
